Paper: PMC8338761 (part 3 of 4)
Gene lists read by software from the paper's tables and supplementary files (Rummagene). Names were converted to human gene symbols, whatever the organism studied; row order is not kept.

Column: NIHMS1703002-supplement-Supplementary_Tables.xlsx-Table_S5-Unnamed_171
Caption: clinically and histopathologically unremarkable donors of both sexes across fetal development (Fig. 1b and **Supplementary Tables 1**)
Genes (8): CTNNA2, LAMB1, GSS, ZNF609, PHKB, BAZ1B, PJA2, MYCBP2

Column: NIHMS1703002-supplement-Supplementary_Tables.xlsx-Table_S5-Unnamed_172
Caption: clinically and histopathologically unremarkable donors of both sexes across fetal development (Fig. 1b and **Supplementary Tables 1**)
Genes (8): POLG, SLITRK2, R3HDM2, INSM1, CYP21A2, PCLAF, TRAK1, IL12RB2

Column: NIHMS1703002-supplement-Supplementary_Tables.xlsx-Table_S5-Unnamed_173
Caption: clinically and histopathologically unremarkable donors of both sexes across fetal development (Fig. 1b and **Supplementary Tables 1**)
Genes (8): PSMB5, NYNRIN, PRRC2C, PCP4L1, NALCN, CENPH, PANK3, SMAP2

Column: NIHMS1703002-supplement-Supplementary_Tables.xlsx-Table_S5-Unnamed_174
Caption: clinically and histopathologically unremarkable donors of both sexes across fetal development (Fig. 1b and **Supplementary Tables 1**)
Genes (9): ZNF706, SIAH1, DYRK3, CHD3, NPTN, SLC9D1, PGM2L1, ANGPTL2, STK25

Column: NIHMS1703002-supplement-Supplementary_Tables.xlsx-Table_S5-Unnamed_175
Caption: clinically and histopathologically unremarkable donors of both sexes across fetal development (Fig. 1b and **Supplementary Tables 1**)
Genes (9): CHMP2B, TTC13, PGAM4, ZDHHC4, RPS26, BTBD2, PXYLP1, PRKAR1B, ACTL6B

Column: NIHMS1703002-supplement-Supplementary_Tables.xlsx-Table_S5-Unnamed_176
Caption: clinically and histopathologically unremarkable donors of both sexes across fetal development (Fig. 1b and **Supplementary Tables 1**)
Genes (8): SSBP1, CIAO2B, SATB1, PHF12, CAMK2G, IQSEC1, AZI2, UPP1

Column: NIHMS1703002-supplement-Supplementary_Tables.xlsx-Table_S5-Unnamed_177
Caption: clinically and histopathologically unremarkable donors of both sexes across fetal development (Fig. 1b and **Supplementary Tables 1**)
Genes (9): ERLEC1, HERPUD1, URI1, PHACTR3, SNRPB2, GABBR1, PELI1, KHSRP, NBPF3

Column: NIHMS1703002-supplement-Supplementary_Tables.xlsx-Table_S5-Unnamed_178
Caption: clinically and histopathologically unremarkable donors of both sexes across fetal development (Fig. 1b and **Supplementary Tables 1**)
Genes (8): MARCHF7, NCOA1, SNAPC5, MAPK8IP3, ZFR, NSMCE4A, GRIK4, GALNT12

Column: NIHMS1703002-supplement-Supplementary_Tables.xlsx-Table_S5-Unnamed_179
Caption: clinically and histopathologically unremarkable donors of both sexes across fetal development (Fig. 1b and **Supplementary Tables 1**)
Genes (9): TEX2, THRA, SPRY2, ACADM, ECPAS, GMCL1, KRT10, ACBD6, KLHL4

Column: NIHMS1703002-supplement-Supplementary_Tables.xlsx-Table_S5-Unnamed_180
Caption: clinically and histopathologically unremarkable donors of both sexes across fetal development (Fig. 1b and **Supplementary Tables 1**)
Genes (8): SPIDR, DOC2B, COX6B1, COX5B, SARAF, DENND5A, RCC2, RAB15

Column: NIHMS1703002-supplement-Supplementary_Tables.xlsx-Table_S5-Unnamed_181
Caption: clinically and histopathologically unremarkable donors of both sexes across fetal development (Fig. 1b and **Supplementary Tables 1**)
Genes (9): RNF139, REEP2, CLASP2, MED17, PPM1B, RGPD3, GSDME, SST, ADAMTS7

Column: NIHMS1703002-supplement-Supplementary_Tables.xlsx-Table_S5-Unnamed_182
Caption: clinically and histopathologically unremarkable donors of both sexes across fetal development (Fig. 1b and **Supplementary Tables 1**)
Genes (8): ATPAF2, CLEC18A, KIAA1549, MLLT11, TXN2, PDE4DIP, AGL, SLC4A3

Column: NIHMS1703002-supplement-Supplementary_Tables.xlsx-Table_S5-Unnamed_183
Caption: clinically and histopathologically unremarkable donors of both sexes across fetal development (Fig. 1b and **Supplementary Tables 1**)
Genes (9): CLIP2, DHCR24, RNF181, PCNX1, AGTPBP1, HNRNPU, CNOT1, ZNF385C, UQCRB

Column: NIHMS1703002-supplement-Supplementary_Tables.xlsx-Table_S5-Unnamed_184
Caption: clinically and histopathologically unremarkable donors of both sexes across fetal development (Fig. 1b and **Supplementary Tables 1**)
Genes (9): C1orf54, TRAM1, RBM4, DPYSL3, BBS7, MKS1, SLC16A9, THBS4, PRKCSH

Column: NIHMS1703002-supplement-Supplementary_Tables.xlsx-Table_S5-Unnamed_185
Caption: clinically and histopathologically unremarkable donors of both sexes across fetal development (Fig. 1b and **Supplementary Tables 1**)
Genes (9): NBAS, OCRL, FAM13B, RAB3GAP2, ACTL6A, RALGAPA1, NTAN1, CDH9, AP2A1

Column: NIHMS1703002-supplement-Supplementary_Tables.xlsx-Table_S5-Unnamed_186
Caption: clinically and histopathologically unremarkable donors of both sexes across fetal development (Fig. 1b and **Supplementary Tables 1**)
Genes (9): PIK3C2B, IGHMBP2, KLC1, RBM26, MAP7D2, ADAM22, DERA, WASHC2C, PLEKHM2

Column: NIHMS1703002-supplement-Supplementary_Tables.xlsx-Table_S5-Unnamed_187
Caption: clinically and histopathologically unremarkable donors of both sexes across fetal development (Fig. 1b and **Supplementary Tables 1**)
Genes (9): PCDHGB5, PMM1, NISCH, ANKRD46, HK1, RYR1, CHML, SQLE, TOX

Column: NIHMS1703002-supplement-Supplementary_Tables.xlsx-Table_S5-Unnamed_188
Caption: clinically and histopathologically unremarkable donors of both sexes across fetal development (Fig. 1b and **Supplementary Tables 1**)
Genes (7): ANO8, USP47, PPME1, CDH15, RAD51AP1, CELF1, ANO4

Column: NIHMS1703002-supplement-Supplementary_Tables.xlsx-Table_S5-Unnamed_189
Caption: clinically and histopathologically unremarkable donors of both sexes across fetal development (Fig. 1b and **Supplementary Tables 1**)
Genes (7): HELLS, PAK1, DMKN, YEATS2, CRIM1, NOLC1, TENM2

Column: NIHMS1703002-supplement-Supplementary_Tables.xlsx-Table_S5-Unnamed_190
Caption: clinically and histopathologically unremarkable donors of both sexes across fetal development (Fig. 1b and **Supplementary Tables 1**)
Genes (8): MRPL23, SH3BGRL3, ARIH1, PPP1R1A, ZNF91, CDCA3, ELAVL3, TIMM44

Column: NIHMS1703002-supplement-Supplementary_Tables.xlsx-Table_S5-Unnamed_191
Caption: clinically and histopathologically unremarkable donors of both sexes across fetal development (Fig. 1b and **Supplementary Tables 1**)
Genes (8): CNTRL, FIGN, CSDE1, SEC14L1, PPP2R5C, SHANK1, MIX23, NIPSNAP1

Column: NIHMS1703002-supplement-Supplementary_Tables.xlsx-Table_S5-Unnamed_192
Caption: clinically and histopathologically unremarkable donors of both sexes across fetal development (Fig. 1b and **Supplementary Tables 1**)
Genes (7): GRIA1, DROSHA, STX1A, DLL3, RGPD6, MPHOSPH9, SCARB1

Column: NIHMS1703002-supplement-Supplementary_Tables.xlsx-Table_S5-Unnamed_193
Caption: clinically and histopathologically unremarkable donors of both sexes across fetal development (Fig. 1b and **Supplementary Tables 1**)
Genes (8): HPRT1, NT5C3A, CHCHD6, ATP8B2, SRSF10, KCNQ2, DIP2B, PSAP

Column: NIHMS1703002-supplement-Supplementary_Tables.xlsx-Table_S5-Unnamed_194
Caption: clinically and histopathologically unremarkable donors of both sexes across fetal development (Fig. 1b and **Supplementary Tables 1**)
Genes (8): PTPRN2, ZZEF1, STIP1, MFAP2, TMEM181, SPICE1, PDE1C, NEK4

Column: NIHMS1703002-supplement-Supplementary_Tables.xlsx-Table_S5-Unnamed_195
Caption: clinically and histopathologically unremarkable donors of both sexes across fetal development (Fig. 1b and **Supplementary Tables 1**)
Genes (7): CENPU, EFNA3, BDH2, TCERG1, DTX4, NDUFA3, LGALS1

Column: NIHMS1703002-supplement-Supplementary_Tables.xlsx-Table_S5-Unnamed_196
Caption: clinically and histopathologically unremarkable donors of both sexes across fetal development (Fig. 1b and **Supplementary Tables 1**)
Genes (8): DHX57, COPRS, RCOR2, SERPINE2, RGPD5, CCP110, PSME3IP1, DSCAM

Column: NIHMS1703002-supplement-Supplementary_Tables.xlsx-Table_S5-Unnamed_197
Caption: clinically and histopathologically unremarkable donors of both sexes across fetal development (Fig. 1b and **Supplementary Tables 1**)
Genes (8): FGF8, CSMD2, DIP2A, LRSAM1, COX5A, SRP14, MNS1, KLHL2

Column: NIHMS1703002-supplement-Supplementary_Tables.xlsx-Table_S5-Unnamed_198
Caption: clinically and histopathologically unremarkable donors of both sexes across fetal development (Fig. 1b and **Supplementary Tables 1**)
Genes (8): GLRX5, TRIM24, NREP, LETM1, NPIPB6, WDR62, FAM117B, CLMP

Column: NIHMS1703002-supplement-Supplementary_Tables.xlsx-Table_S5-Unnamed_199
Caption: clinically and histopathologically unremarkable donors of both sexes across fetal development (Fig. 1b and **Supplementary Tables 1**)
Genes (8): ZNF638, PEG3, TNKS, MAPRE3, AMZ2, NFIL3, DOCK4, PALM

Column: NIHMS1703002-supplement-Supplementary_Tables.xlsx-Table_S5-Unnamed_200
Caption: clinically and histopathologically unremarkable donors of both sexes across fetal development (Fig. 1b and **Supplementary Tables 1**)
Genes (8): RGL1, GALNTL6, SSRP1, NBPF8, MSI1, TRAPPC5, DAG1, MEGF8

Column: NIHMS1703002-supplement-Supplementary_Tables.xlsx-Table_S5-Unnamed_201
Caption: clinically and histopathologically unremarkable donors of both sexes across fetal development (Fig. 1b and **Supplementary Tables 1**)
Genes (8): PCDHA4, VPS11, ZNF181, ELMO2, CDS2, PELP1, DOLK, LSAMP

Column: NIHMS1703002-supplement-Supplementary_Tables.xlsx-Table_S5-Unnamed_202
Caption: clinically and histopathologically unremarkable donors of both sexes across fetal development (Fig. 1b and **Supplementary Tables 1**)
Genes (8): ATOH1, TLN2, PRPS1, IDH3G, MAN1B1, ARF3, HM13, TRIP13

Column: NIHMS1703002-supplement-Supplementary_Tables.xlsx-Table_S5-Unnamed_203
Caption: clinically and histopathologically unremarkable donors of both sexes across fetal development (Fig. 1b and **Supplementary Tables 1**)
Genes (8): TRIP4, PQBP1, GUSB, ATP5PF, DPH1, MMP14, PPIL2, LMTK3

Column: NIHMS1703002-supplement-Supplementary_Tables.xlsx-Table_S5-Unnamed_204
Caption: clinically and histopathologically unremarkable donors of both sexes across fetal development (Fig. 1b and **Supplementary Tables 1**)
Genes (8): KIF26B, PTEN, CCNB2, SPINT1, GLCE, TMEM59, ZNF592, EIF2B4

Column: NIHMS1703002-supplement-Supplementary_Tables.xlsx-Table_S5-Unnamed_205
Caption: clinically and histopathologically unremarkable donors of both sexes across fetal development (Fig. 1b and **Supplementary Tables 1**)
Genes (8): DIS3L2, EPHA4, TEAD2, GIT1, GSR, HSPA8, CD99L2, TAF2

Column: NIHMS1703002-supplement-Supplementary_Tables.xlsx-Table_S5-Unnamed_206
Caption: clinically and histopathologically unremarkable donors of both sexes across fetal development (Fig. 1b and **Supplementary Tables 1**)
Genes (8): RRBP1, ABCD3, MAP1LC3A, WASHC4, TICRR, NPAS3, NRBP1, DDX41

Column: NIHMS1703002-supplement-Supplementary_Tables.xlsx-Table_S5-Unnamed_207
Caption: clinically and histopathologically unremarkable donors of both sexes across fetal development (Fig. 1b and **Supplementary Tables 1**)
Genes (8): SVOP, ARPC1A, FRMPD3, TRA2A, BTAF1, MBTPS1, CAMKK2, JAG2

Column: NIHMS1703002-supplement-Supplementary_Tables.xlsx-Table_S5-Unnamed_208
Caption: clinically and histopathologically unremarkable donors of both sexes across fetal development (Fig. 1b and **Supplementary Tables 1**)
Genes (8): POLDIP2, PFDN5, PGLS, KNL1, COLGALT1, NEURL4, HUWE1, MTUS1

Column: NIHMS1703002-supplement-Supplementary_Tables.xlsx-Table_S5-Unnamed_209
Caption: clinically and histopathologically unremarkable donors of both sexes across fetal development (Fig. 1b and **Supplementary Tables 1**)
Genes (8): CASKIN1, RLF, B4GALT2, RBM39, NTPCR, PTPRG, NIPSNAP3A, DUT

Column: NIHMS1703002-supplement-Supplementary_Tables.xlsx-Table_S5-Unnamed_210
Caption: clinically and histopathologically unremarkable donors of both sexes across fetal development (Fig. 1b and **Supplementary Tables 1**)
Genes (7): CYP26B1, B3GAT1, SEMA6D, ZNF69, PGRMC1, CFAP20, CLPTM1

Column: NIHMS1703002-supplement-Supplementary_Tables.xlsx-Table_S5-Unnamed_211
Caption: clinically and histopathologically unremarkable donors of both sexes across fetal development (Fig. 1b and **Supplementary Tables 1**)
Genes (7): IDUA, MLX, YME1L1, CDK16, ZBTB38, NDUFB1, H3-3A

Column: NIHMS1703002-supplement-Supplementary_Tables.xlsx-Table_S5-Unnamed_212
Caption: clinically and histopathologically unremarkable donors of both sexes across fetal development (Fig. 1b and **Supplementary Tables 1**)
Genes (6): STX12, DLG1, ZC3H14, NR3C1, RAP1GAP2, MED16

Column: NIHMS1703002-supplement-Supplementary_Tables.xlsx-Table_S5-Unnamed_213
Caption: clinically and histopathologically unremarkable donors of both sexes across fetal development (Fig. 1b and **Supplementary Tables 1**)
Genes (7): FOXP4, RAE1, VPS51, GDPD5, ESPL1, ZNF260, PGAM2

Column: NIHMS1703002-supplement-Supplementary_Tables.xlsx-Table_S5-Unnamed_214
Caption: clinically and histopathologically unremarkable donors of both sexes across fetal development (Fig. 1b and **Supplementary Tables 1**)
Genes (8): HSPA5, GTF2H4, CEP152, NDUFA10, PDLIM1, STX7, PTDSS1, CELF5

Column: NIHMS1703002-supplement-Supplementary_Tables.xlsx-Table_S5-Unnamed_215
Caption: clinically and histopathologically unremarkable donors of both sexes across fetal development (Fig. 1b and **Supplementary Tables 1**)
Genes (8): CACNG4, DGKH, RABL6, MAX, LNPEP, ZNF410, TCF20, ARHGDIG

Column: NIHMS1703002-supplement-Supplementary_Tables.xlsx-Table_S5-Unnamed_216
Caption: clinically and histopathologically unremarkable donors of both sexes across fetal development (Fig. 1b and **Supplementary Tables 1**)
Genes (8): ACACA, TROAP, PLEKHA6, XPR1, ERP29, PIK3R2, ENHO, SLC3A2

Column: NIHMS1703002-supplement-Supplementary_Tables.xlsx-Table_S5-Unnamed_217
Caption: clinically and histopathologically unremarkable donors of both sexes across fetal development (Fig. 1b and **Supplementary Tables 1**)
Genes (8): COQ5, GABRA3, PNPLA6, TRAPPC9, NDUFB5, SREBF2, PCDHA3, MCCC2

Column: NIHMS1703002-supplement-Supplementary_Tables.xlsx-Table_S5-Unnamed_218
Caption: clinically and histopathologically unremarkable donors of both sexes across fetal development (Fig. 1b and **Supplementary Tables 1**)
Genes (8): BRD7, RASA2, GATD3, ZC3H18, MAP4K4, MRPS18B, EVL, PCDHA11

Column: NIHMS1703002-supplement-Supplementary_Tables.xlsx-Table_S5-Unnamed_219
Caption: clinically and histopathologically unremarkable donors of both sexes across fetal development (Fig. 1b and **Supplementary Tables 1**)
Genes (8): SLC25A16, SNRNP27, EFEMP2, NDUFA1, UBR7, CKS1B, UTP14C, NFIB

Column: NIHMS1703002-supplement-Supplementary_Tables.xlsx-Table_S5-Unnamed_220
Caption: clinically and histopathologically unremarkable donors of both sexes across fetal development (Fig. 1b and **Supplementary Tables 1**)
Genes (7): ZNG1A, ERC2, SHANK3, PLEKHG5, CDC7, NUDC, FGL2

Column: NIHMS1703002-supplement-Supplementary_Tables.xlsx-Table_S5-Unnamed_221
Caption: clinically and histopathologically unremarkable donors of both sexes across fetal development (Fig. 1b and **Supplementary Tables 1**)
Genes (7): GRIN2D, DUSP8, HSD17B4, ALAS1, DHX30, INCENP, SLC6A8

Column: NIHMS1703002-supplement-Supplementary_Tables.xlsx-Table_S5-Unnamed_222
Caption: clinically and histopathologically unremarkable donors of both sexes across fetal development (Fig. 1b and **Supplementary Tables 1**)
Genes (7): AMBRA1, CLIP4, LSM6, ADGRB1, RETREG2, ZNF354A, BAZ1A

Column: NIHMS1703002-supplement-Supplementary_Tables.xlsx-Table_S5-Unnamed_223
Caption: clinically and histopathologically unremarkable donors of both sexes across fetal development (Fig. 1b and **Supplementary Tables 1**)
Genes (7): AMN1, SPPL3, FBXO44, RHOT2, SURF1, FAM171A2, RANGAP1

Column: NIHMS1703002-supplement-Supplementary_Tables.xlsx-Table_S5-Unnamed_224
Caption: clinically and histopathologically unremarkable donors of both sexes across fetal development (Fig. 1b and **Supplementary Tables 1**)
Genes (8): ZNG1F, VPS26B, PORCN, DAD1, CAPNS1, FOXRED1, HLA-C, CNTNAP5

Column: NIHMS1703002-supplement-Supplementary_Tables.xlsx-Table_S5-Unnamed_225
Caption: clinically and histopathologically unremarkable donors of both sexes across fetal development (Fig. 1b and **Supplementary Tables 1**)
Genes (8): TMEM14A, GNPAT, GBA1, CLINT1, TUBG1, FEN1, CELF2, POLE

Column: NIHMS1703002-supplement-Supplementary_Tables.xlsx-Table_S5-Unnamed_226
Caption: clinically and histopathologically unremarkable donors of both sexes across fetal development (Fig. 1b and **Supplementary Tables 1**)
Genes (8): SMURF2, PACSIN2, ERAL1, GET3, DHX15, GSK3A, BNIP3L, BICDL1

Column: NIHMS1703002-supplement-Supplementary_Tables.xlsx-Table_S5-Unnamed_227
Caption: clinically and histopathologically unremarkable donors of both sexes across fetal development (Fig. 1b and **Supplementary Tables 1**)
Genes (8): SLCO5A1, RGPD8, FKBP10, TCEA2, RBM3, YBX1, SLC16A1, TSPO

Column: NIHMS1703002-supplement-Supplementary_Tables.xlsx-Table_S5-Unnamed_228
Caption: clinically and histopathologically unremarkable donors of both sexes across fetal development (Fig. 1b and **Supplementary Tables 1**)
Genes (8): HERC1, NUDT11, CDT1, AGAP3, KRTCAP2, TXN, HCN2, CYB5A

Column: NIHMS1703002-supplement-Supplementary_Tables.xlsx-Table_S5-Unnamed_229
Caption: clinically and histopathologically unremarkable donors of both sexes across fetal development (Fig. 1b and **Supplementary Tables 1**)
Genes (7): FADS1, CADPS, CLPB, RIDA, MECP2, PPP1R12A, TANK

Column: NIHMS1703002-supplement-Supplementary_Tables.xlsx-Table_S5-Unnamed_230
Caption: clinically and histopathologically unremarkable donors of both sexes across fetal development (Fig. 1b and **Supplementary Tables 1**)
Genes (8): GPR39, TLE5, RIF1, ZNF428, CHST11, POMP, KCTD1, DCX

Column: NIHMS1703002-supplement-Supplementary_Tables.xlsx-Table_S5-Unnamed_231
Caption: clinically and histopathologically unremarkable donors of both sexes across fetal development (Fig. 1b and **Supplementary Tables 1**)
Genes (8): CHD5, PDGFRB, CRTC1, F2R, KDM5C, WDFY3, PLPPR2, ELAC2

Column: NIHMS1703002-supplement-Supplementary_Tables.xlsx-Table_S5-Unnamed_232
Caption: clinically and histopathologically unremarkable donors of both sexes across fetal development (Fig. 1b and **Supplementary Tables 1**)
Genes (7): CYRIA, RFTN1, BCLAF1, PAPSS1, CYB5R3, CNTN5, LIG3

Column: NIHMS1703002-supplement-Supplementary_Tables.xlsx-Table_S5-Unnamed_233
Caption: clinically and histopathologically unremarkable donors of both sexes across fetal development (Fig. 1b and **Supplementary Tables 1**)
Genes (8): VCP, ATP1B2, OBSL1, DLGAP1, HS6ST1, PTK2, HARS2, DIAPH3

Column: NIHMS1703002-supplement-Supplementary_Tables.xlsx-Table_S5-Unnamed_234
Caption: clinically and histopathologically unremarkable donors of both sexes across fetal development (Fig. 1b and **Supplementary Tables 1**)
Genes (7): STARD7, BEX1, PPP4C, TTLL1, LRRC4C, MAT2B, SUPT6H

Column: NIHMS1703002-supplement-Supplementary_Tables.xlsx-Table_S5-Unnamed_235
Caption: clinically and histopathologically unremarkable donors of both sexes across fetal development (Fig. 1b and **Supplementary Tables 1**)
Genes (8): NUCB1, TBC1D4, RPL30, ANKS1B, HDLBP, RCC1, CLTC, PCDHB7

Column: NIHMS1703002-supplement-Supplementary_Tables.xlsx-Table_S5-Unnamed_236
Caption: clinically and histopathologically unremarkable donors of both sexes across fetal development (Fig. 1b and **Supplementary Tables 1**)
Genes (8): SERINC1, FZR1, NES, LYPD1, KMT2C, DGKZ, PHF10, RPP21

Column: NIHMS1703002-supplement-Supplementary_Tables.xlsx-Table_S5-Unnamed_237
Caption: clinically and histopathologically unremarkable donors of both sexes across fetal development (Fig. 1b and **Supplementary Tables 1**)
Genes (7): WWC2, CTNNB1, RCBTB2, ZCRB1, LRRFIP2, H1-3, DDX49

Column: NIHMS1703002-supplement-Supplementary_Tables.xlsx-Table_S5-Unnamed_238
Caption: clinically and histopathologically unremarkable donors of both sexes across fetal development (Fig. 1b and **Supplementary Tables 1**)
Genes (7): IFRD1, CHAF1A, BRD2, EMC10, CAMKV, HSPA4, PKIG

Column: NIHMS1703002-supplement-Supplementary_Tables.xlsx-Table_S5-Unnamed_239
Caption: clinically and histopathologically unremarkable donors of both sexes across fetal development (Fig. 1b and **Supplementary Tables 1**)
Genes (8): NDNF, OSBPL9, ANKRD13B, GRIA4, USP1, FAM234A, RGS8, ASAP2

Column: NIHMS1703002-supplement-Supplementary_Tables.xlsx-Table_S5-Unnamed_240
Caption: clinically and histopathologically unremarkable donors of both sexes across fetal development (Fig. 1b and **Supplementary Tables 1**)
Genes (8): GLT1D1, REPS1, NEDD4L, AGAP4, SLC35E2B, MAGI1, HMGB1, MARCKSL1

Column: NIHMS1703002-supplement-Supplementary_Tables.xlsx-Table_S5-Unnamed_241
Caption: clinically and histopathologically unremarkable donors of both sexes across fetal development (Fig. 1b and **Supplementary Tables 1**)
Genes (8): RRP1, NETO2, USP22, PCDHA12, CFAP36, H2AZ1, NOVA2, RFX7

Column: NIHMS1703002-supplement-Supplementary_Tables.xlsx-Table_S5-Unnamed_242
Caption: clinically and histopathologically unremarkable donors of both sexes across fetal development (Fig. 1b and **Supplementary Tables 1**)
Genes (8): AK1, ATP6V0D1, KAT8, SYNCRIP, TNRC6A, IL1RAPL2, FRG1, ARL6IP1

Column: NIHMS1703002-supplement-Supplementary_Tables.xlsx-Table_S5-Unnamed_243
Caption: clinically and histopathologically unremarkable donors of both sexes across fetal development (Fig. 1b and **Supplementary Tables 1**)
Genes (8): KATNB1, KCND3, UBE2T, CARMIL3, VPS72, SV2A, BEX4, SACS

Column: NIHMS1703002-supplement-Supplementary_Tables.xlsx-Table_S5-Unnamed_244
Caption: clinically and histopathologically unremarkable donors of both sexes across fetal development (Fig. 1b and **Supplementary Tables 1**)
Genes (8): CLTA, NTM, MRPS7, FSCN1, RPL36A, ETFB, GFRA2, BIVM-ERCC5

Column: NIHMS1703002-supplement-Supplementary_Tables.xlsx-Table_S5-Unnamed_245
Caption: clinically and histopathologically unremarkable donors of both sexes across fetal development (Fig. 1b and **Supplementary Tables 1**)
Genes (7): PAM16, SDCCAG8, GRINA, RFWD3, KCTD3, GRM7, FHOD3

Column: NIHMS1703002-supplement-Supplementary_Tables.xlsx-Table_S5-Unnamed_246
Caption: clinically and histopathologically unremarkable donors of both sexes across fetal development (Fig. 1b and **Supplementary Tables 1**)
Genes (8): ROMO1, ANKRD12, ASXL3, ANP32E, CCDC82, SPEN, UTP4, TRMT1

Column: NIHMS1703002-supplement-Supplementary_Tables.xlsx-Table_S5-Unnamed_247
Caption: clinically and histopathologically unremarkable donors of both sexes across fetal development (Fig. 1b and **Supplementary Tables 1**)
Genes (8): WDR45B, ST7, EIF4A3, MCRIP1, RNF130, RABEP1, ZMIZ2, NOL4

Column: NIHMS1703002-supplement-Supplementary_Tables.xlsx-Table_S5-Unnamed_248
Caption: clinically and histopathologically unremarkable donors of both sexes across fetal development (Fig. 1b and **Supplementary Tables 1**)
Genes (8): SUGT1, AFF3, TFAP2A, CDK4, MPND, CACNA1G, GLDC, PDZD11

Column: NIHMS1703002-supplement-Supplementary_Tables.xlsx-Table_S5-Unnamed_249
Caption: clinically and histopathologically unremarkable donors of both sexes across fetal development (Fig. 1b and **Supplementary Tables 1**)
Genes (8): CHST14, TMEM35A, LRRTM4, TNXB, CYC1, GNB2, LSS, TIMP3

Column: NIHMS1703002-supplement-Supplementary_Tables.xlsx-Table_S5-Unnamed_250
Caption: clinically and histopathologically unremarkable donors of both sexes across fetal development (Fig. 1b and **Supplementary Tables 1**)
Genes (8): STAG1, FXYD6, TARDBP, MAP4, NAMPT, GTF2IRD2B, ADGRB3, EPHX1

Column: NIHMS1703002-supplement-Supplementary_Tables.xlsx-Table_S5-Unnamed_251
Caption: clinically and histopathologically unremarkable donors of both sexes across fetal development (Fig. 1b and **Supplementary Tables 1**)
Genes (8): PPP2CA, CNTNAP2, RUBCNL, ORC1, FAIM2, SPECC1, KLHDC3, MAGEH1

Column: NIHMS1703002-supplement-Supplementary_Tables.xlsx-Table_S5-Unnamed_252
Caption: clinically and histopathologically unremarkable donors of both sexes across fetal development (Fig. 1b and **Supplementary Tables 1**)
Genes (8): ZNF880, KIF21B, THOC2, DRC9, AAMDC, PEPD, MARCHF6, SEL1L3

Column: NIHMS1703002-supplement-Supplementary_Tables.xlsx-Table_S5-Unnamed_253
Caption: clinically and histopathologically unremarkable donors of both sexes across fetal development (Fig. 1b and **Supplementary Tables 1**)
Genes (7): ARNT2, NDUFS6, CCDC186, PTCH1, PCDHB5, RPL36A-HNRNPH2, UBE2E1

Column: NIHMS1703002-supplement-Supplementary_Tables.xlsx-Table_S5-Unnamed_254
Caption: clinically and histopathologically unremarkable donors of both sexes across fetal development (Fig. 1b and **Supplementary Tables 1**)
Genes (8): KLHL5, BCAS3, KMT2E, FCHO1, FXYD6-FXYD2, ETHE1, CPSF3, TSPAN4

Column: NIHMS1703002-supplement-Supplementary_Tables.xlsx-Table_S5-Unnamed_255
Caption: clinically and histopathologically unremarkable donors of both sexes across fetal development (Fig. 1b and **Supplementary Tables 1**)
Genes (7): SLC1A6, MAGI3, DYM, SLC44A5, MMADHC, ADD3, RBBP7

Column: NIHMS1703002-supplement-Supplementary_Tables.xlsx-Table_S5-Unnamed_256
Caption: clinically and histopathologically unremarkable donors of both sexes across fetal development (Fig. 1b and **Supplementary Tables 1**)
Genes (7): MRPS33, HNRNPUL1, UBE2D2, ESRRB, LAMC1, TMBIM6, PDE1B

Column: NIHMS1703002-supplement-Supplementary_Tables.xlsx-Table_S5-Unnamed_257
Caption: clinically and histopathologically unremarkable donors of both sexes across fetal development (Fig. 1b and **Supplementary Tables 1**)
Genes (7): MYL6B, SLC1A2, PRMT1, VARS2, PPP2R2B, SAMD1, HIPK3

Column: NIHMS1703002-supplement-Supplementary_Tables.xlsx-Table_S5-Unnamed_258
Caption: clinically and histopathologically unremarkable donors of both sexes across fetal development (Fig. 1b and **Supplementary Tables 1**)
Genes (8): CIC, SNRPA, PFN2, FBXO9, MSH2, HMBOX1, UBE3A, DPYSL4

Column: NIHMS1703002-supplement-Supplementary_Tables.xlsx-Table_S5-Unnamed_259
Caption: clinically and histopathologically unremarkable donors of both sexes across fetal development (Fig. 1b and **Supplementary Tables 1**)
Genes (7): LPCAT4, DPH5, TRMT11, EPHA6, MAL2, RRN3, ZRANB1

Column: NIHMS1703002-supplement-Supplementary_Tables.xlsx-Table_S5-Unnamed_260
Caption: clinically and histopathologically unremarkable donors of both sexes across fetal development (Fig. 1b and **Supplementary Tables 1**)
Genes (6): SBF1, MEX3C, UQCRC1, RHOB, NDUFA5, SPC25

Column: NIHMS1703002-supplement-Supplementary_Tables.xlsx-Table_S5-Unnamed_261
Caption: clinically and histopathologically unremarkable donors of both sexes across fetal development (Fig. 1b and **Supplementary Tables 1**)
Genes (6): ATXN2, CLSTN3, ADK, NTRK3, CAPZB, H1-4

Column: NIHMS1703002-supplement-Supplementary_Tables.xlsx-Table_S5-Unnamed_262
Caption: clinically and histopathologically unremarkable donors of both sexes across fetal development (Fig. 1b and **Supplementary Tables 1**)
Genes (7): NUCB2, MTCL2, UBR3, UBE2L6, BCL11A, PIP5K1C, ATP1B1

Column: NIHMS1703002-supplement-Supplementary_Tables.xlsx-Table_S5-Unnamed_263
Caption: clinically and histopathologically unremarkable donors of both sexes across fetal development (Fig. 1b and **Supplementary Tables 1**)
Genes (7): KCTD13, PTPN12, AIFM3, JPH4, TENM4, SLC39A10, RTL8A

Column: NIHMS1703002-supplement-Supplementary_Tables.xlsx-Table_S5-Unnamed_264
Caption: clinically and histopathologically unremarkable donors of both sexes across fetal development (Fig. 1b and **Supplementary Tables 1**)
Genes (7): FOXP2, ZNF256, MTF2, NCAN, H4C1, TBC1D9B, FLII

Column: NIHMS1703002-supplement-Supplementary_Tables.xlsx-Table_S5-Unnamed_265
Caption: clinically and histopathologically unremarkable donors of both sexes across fetal development (Fig. 1b and **Supplementary Tables 1**)
Genes (7): NUDT3, ATAD1, KDM3B, TLX3, SETX, HAUS8, CANX

Column: NIHMS1703002-supplement-Supplementary_Tables.xlsx-Table_S5-Unnamed_266
Caption: clinically and histopathologically unremarkable donors of both sexes across fetal development (Fig. 1b and **Supplementary Tables 1**)
Genes (7): MEIS3, PARG, EPN1, NDRG4, NOL7, RPS6KC1, COP1

Column: NIHMS1703002-supplement-Supplementary_Tables.xlsx-Table_S5-Unnamed_267
Caption: clinically and histopathologically unremarkable donors of both sexes across fetal development (Fig. 1b and **Supplementary Tables 1**)
Genes (7): COPA, HNRNPC, SERPINF1, VPS29, LMBRD2, ATP5F1D, WNT7B
